Paper: PMC9978489 (part 2 of 2)
Gene lists read by software from the paper's tables and supplementary files (Rummagene). Names were converted to human gene symbols, whatever the organism studied; row order is not kept.

Column: Table1.xlsx-Supplementary_Table_S5-Unnamed_5
Caption: Click here for additional data file
Genes (1805): A2ML1, AARD, ABCA10, ABCB4, ABCC2, ABCG2, ABHD17C, ABL1, ABRA, ABT1, ACACB, ACBD3, ACBD7, ACP3, ACR, ACSS2, ACTG1, ACTG2, ACTN1, ACTN2, ACTR3C, ADAM11, ADAM19, ADAM32, ADAM33, ADAMDEC1, ADAMTS10, ADAMTS17, ADAMTS4, ADAMTS9, ADAMTSL5, ADCYAP1, ADCYAP1R1, ADD1, ADGB, ADGRA1, ADGRA2, ADGRF5, ADGRL4, ADH1A, ADH1B, ADIPOQ, ADISSP, ADRA1A, ADRA2B, ADRB2, ADRB3, AGO2, AGR2, AHCYL1, AHI1, AHSG, AIF1L, AIG1, AJAP1, AK2, AKAP12, AKAP6, AKR1C2, AKR1C3, ALCAM, ALDH1A1, ALDH1A2, ALDH2, ALKAL2, ALLC, ALPG, AMBP, AMMECR1, ANGPT1, ANGPT4, ANGPTL5, ANGPTL7, ANKRD24, ANKRD40, ANKRD53, ANKRD55, ANKS1B, ANLN, ANO2, ANP32E, ANTXR1, ANXA1, ANXA13, ANXA2, ANXA4, ANXA5, AOC3, AP1S1, AP3B2, APCDD1L, APCS, APLNR, APOA1, APOA2, APOB, APOBEC3B, APOLD1, APPBP2, AQP7, AR, ARAF, ARC, ARF4, ARHGAP20, ARHGAP6, ARHGEF15, ARHGEF17, ARHGEF19, ARHGEF26, ARHGEF33, ARHGEF35, ARHGEF39, ARIH2, ARK2C, ARL4D, ARL5C, ARL6IP5, ARPC1B, ART4, ASB14, ASB2, ASB5, ASPA, ASPH, ATCAY, ATG9B, ATOH8, ATP1A2, ATP1B1, ATP1B2, ATP1B3, ATP2B1, ATP5F1B, ATP5F1C, ATP5ME, ATP6V0A1, ATP6V1A, ATP6V1G2, AURKB, AVPR2, AZGP1, B3GALT2, B3GAT1, BAALC, BAAT, BAG1, BAMBI, BANF1, BBOX1, BCAN, BCAP31, BCHE, BCL10, BCL2L2, BCL3, BDH2, BDKRB2, BDNF, BEND3, BEST3, BEX1, BGN, BHLHE41, BHMT2, BID, BIRC5, BMAL2, BMERB1, BMF, BMP5, BMPER, BNIP3, BNIPL, BOC, BPGM, BPI, BRCA1, BRINP2, BRINP3, BRMS1, BST1, BZW2, C10orf62, C10orf71, C11orf21, C14orf180, C16orf89, C19orf18, C1QBP, C1QTNF7, C1QTNF9, C2CD4C, C3orf70, C7, C8orf34, C8orf88, CA1, CA12, CA3, CA4, CABP1, CACNA1G, CACNA1H, CACNA2D1, CACNB4, CADM1, CADM2, CADM3, CALB1, CALCRL, CALM1, CAMK2G, CAMK2N2, CAMKK2, CAND2, CAP2, CAPG, CAPN11, CAPNS2, CARNS1, CASP14, CASP3, CASQ2, CAV1, CAV2, CAV3, CAVIN1, CBARP, CBFA2T3, CBLN1, CBLN3, CBLN4, CBX3, CBX7, CCDC178, CCDC3, CCDC69, CCK, CCL14, CCL19, CCL4L2, CCM2L, CCNA2, CCNB3, CCND1, CCND2, CCNE1, CCNI, CCNJL, CD177, CD1A, CD200R1, CD300LG, CD34, CD36, CD40LG, CD44, CD63, CD81, CD83, CD9, CD93, CDC25A, CDC42EP2, CDCA4, CDCA5, CDH22, CDH23, CDH5, CDH6, CDHR1, CDK14, CDK4, CDK5R1, CDKN1C, CDKN2A, CDO1, CDON, CDX1, CDX2, CEACAM5, CEBPG, CELSR1, CELSR3, CENPA, CENPI, CENPM, CENPN, CENPU, CEP55, CEP72, CERS1, CERS2, CERS3, CERS6, CES1, CETP, CFL1, CFL2, CHCHD10, CHD4, CHD5, CHD9, CHEK1, CHRDL1, CHRDL2, CHRM2, CHRNA3, CHRNE, CIDEC, CIT, CKMT2, CKS2, CLCN2, CLDN1, CLDN11, CLDN14, CLDN18, CLDN5, CLEC14A, CLEC18A, CLEC1A, CLEC4G, CLEC9A, CLGN, CLIC1, CLK1, CLSTN1, CLTA, CLTC, CLU, CMA1, CMPK1, CMTM5, CMTM8, CNGA1, CNIH2, CNN1, CNOT10, CNPY2, CNR1, CNRIP1, CNTFR, CNTN2, CNTNAP3, COA7, COL13A1, COL1A2, COL22A1, COL25A1, COL2A1, COL4A3, COL4A4, COL6A1, COL7A1, COLEC11, COLGALT2, CORO2B, CORO6, COX4I2, COX5A, COX7A2, CPAMD8, CPB1, CPNE1, CPNE7, CPSF4, CRABP1, CRISPLD1, CRISPLD2, CRYAB, CS, CSDC2, CSRP1, CSTA, CTNNB1, CTSA, CTSB, CTSF, CTSL, CTSO, CTSV, CUL2, CXCL1, CXCL11, CXCL12, CXCL3, CXCL5, CYB561, CYB5B, CYBRD1, CYP1B1, CYP24A1, CYP27B1, CYP2C18, CYP2C19, CYP2D6, CYP39A1, CYP4F2, CYP4F3, CYSLTR1, CYTL1, CYYR1, DAAM2, DACH1, DACT2, DACT3, DAD1, DAPK3, DAXX, DBNDD1, DCAF12L2, DCAF7, DCHS1, DCN, DDC, DDO, DDOST, DDR2, DDX17, DDX5, DECR1, DEFA1, DEFB132, DENND2B, DEPTOR, DES, DESI2, DHCR24, DHFR, DHRS13, DHRS9, DIABLO, DIO3, DIPK1B, DIPK2B, DIRAS2, DKK1, DLL1, DLX1, DLX6, DMBT1, DMPK, DMRTA1, DNAJB5, DNAJC12, DNAJC2, DNAJC9, DNASE1L3, DNM1, DNTT, DOK5, DPEP2, DPT, DPYSL2, DPYSL3, DQX1, DRGX, DST, DSTN, DTL, DUOX2, DUSP1, DUSP10, DUSP26, DUSP8, DYNLT3, E2F1, E2F7, E2F8, EBF1, EBF2, EBF3, ECM1, ECT2, EDN1, EDN3, EDNRB, EEF1A1, EFCC1, EFHD1, EFNA3, EFNA4, EFNA5, EGFL7, EGR1, EGR2, EGR3, EHBP1L1, EHD2, EID1, EIF2AK1, EIF3B, ELAPOR2, ELAVL2, ELN, EMCN, EMILIN3, EML2, EMP1, EMX2, EN2, ENC1, ENDOU, ENO1, ENO2, ENTPD1, EPAS1, EPB41L2, EPHA4, EPHX1, EPM2A, EPS15, ERBB2, ERBB4, ERF, ERG, ERMN, ERO1A, ERP27, ERP44, ERVFRD-1, ESAM, ETFB, ETS2, EVA1A, EXOSC5, EZH1, EZH2, F10, F2RL3, F7, F8, FABP5, FADD, FAIM2, FAM107A, FAM110D, FAM133A, FAM13B, FAM162B, FAM163A, FAM167B, FAM178B, FAM180A, FAM180B, FAM184A, FAM43A, FAM43B, FAM81A, FAXDC2, FBLN5, FBN1, FBXL22, FBXL7, FBXO40, FBXO46, FBXW10B, FEN1, FGD5, FGF1, FGF10, FGF12, FGF18, FGF20, FGF23, FGF7, FGF9, FGFBP2, FGFR1, FGFR3, FGFRL1, FHL1, FHL2, FJX1, FLNA, FLNC, FMN2, FMO2, FMOD, FNBP1, FOLH1, FOLR2, FOXC1, FOXC2, FOXD3, FOXF1, FOXI2, FOXJ1, FOXM1, FOXQ1, FRRS1L, FTSJ1, FUT8, FXYD1, FYCO1, FZD10, G6PD, GABARAP, GABRA4, GABRB1, GABRG1, GABRR1, GADD45B, GAGE10, GALNT1, GALNT16, GALNT17, GALNT9, GALNTL6, GALR1, GAP43, GARIN1A, GARIN5B, GAS2, GAS7, GCA, GCNT1, GCNT2, GDF10, GDF3, GDNF, GEM, GFRA2, GFRA3, GIMAP1, GIMAP5, GIMAP6, GINS2, GINS4, GIPC3, GJA1, GJA4, GJB2, GLI1, GLP2R, GLYAT, GMFB, GMPS, GNA14, GNAO1, GNAZ, GNG11, GNG2, GNG7, GOLGA7B, GOLGA8K, GOLT1A, GOLT1B, GOT2, GPA33, GPBAR1, GPC5, GPD2, GPER1, GPIHBP1, GPM6A, GPM6B, GPR146, GPR17, GPR171, GPR20, GPR26, GPR37, GPR4, GPRC5A, GPX3, GRB10, GREM2, GRHL1, GRIA4, GRIK3, GRIK5, GRIN1, GSDMC, GSN, GSTA2, GSTM2, GSTM5, GYPC, GYPE, H1-7, H2AC12, H2AC25, H2AX, H2AZ1, H2BC12, H2BC5, H3-3B, H3C10, H3C14, H3C3, HABP2, HADH, HAND1, HAND2, HAPLN1, HAPLN2, HAS3, HAVCR1, HBA1, HCAR3, HCRTR1, HDAC1, HDAC2, HDAC4, HDC, HDGF, HEBP1, HELLS, HEPACAM, HES6, HEY2, HEYL, HGF, HHLA2, HIC1, HIF1A, HK2, HLA-B, HLA-C, HLA-DRB1, HLF, HMCN2, HMGA1, HMGB3, HMGCS2, HNRNPA1, HNRNPA3, HNRNPF, HNRNPH1, HNRNPU, HOOK2, HOXA11, HOXA2, HOXA4, HOXB13, HOXB6, HOXB7, HOXB8, HOXD3, HOXD4, HOXD8, HP, HPRT1, HPX, HS6ST3, HSD11B1, HSD17B3, HSDL2, HSP90B1, HSPA12A, HSPA5, HSPB1, HSPB6, HSPB7, HSPB8, HTR4, HYAL1, HYAL4, IARS2, ICA1L, ID1, ID3, ID4, IDH1, IFNA2, IFNB1, IGF1, IGF2, IGFBP1, IGFBP3, IGFBP4, IGFL2, IGLON5, IGSF9, IKBKB, IL11RA, IL13, IL17REL, IL18, IL18RAP, IL20RB, IL33, IL34, IL36RN, IL6, IL6ST, ILK, INA, INKA2, INMT, IQGAP3, IQSEC3, IRS1, ITCH, ITGA7, ITGB1BP2, ITGB4, ITIH5, ITPKB, ITSN1, IVD, JAM2, JPH2, JPH4, JPT2, KANK2, KCMF1, KCNA5, KCNH7, KCNIP2, KCNJ13, KCNJ16, KCNJ5, KCNJ6, KCNK1, KCNK17, KCNK3, KCNMA1, KCNMB1, KCNN3, KCNN4, KCNQ4, KCNS2, KCNS3, KCNT2, KCTD12, KDM6B, KDSR, KHK, KIF17, KIF1A, KIF22, KIF23, KIF24, KIF26A, KIFC1, KL, KLF10, KLF15, KLF2, KLF6, KLHL13, KLHL3, KLK1, KLK11, KLK5, KLK6, KLKB1, KLRB1, KNDC1, KNG1, KREMEN2, KRT17, LAMB3, LAMC2, LAMC3, LAMP2, LARP4, LBP, LCN6, LCP1, LDB1, LDB3, LDHA, LDLRAD2, LDOC1, LEFTY1, LEMD1, LEP, LGALS1, LGALS12, LGALS3, LGALS3BP, LGI1, LGI3, LHX2, LHX6, LIF, LILRB5, LIMS2, LINGO1, LIPG, LMBRD1, LMNB1, LMO2, LMO3, LMO4, LMOD1, LOC102724023, LOXHD1, LOXL2, LPIN1, LPL, LPP, LRATD1, LRCH2, LRFN5, LRP8, LRRC10B, LRRC15, LRRC17, LRRC19, LRRC38, LRRC4B, LRRC61, LRRN3, LRRN4CL, LRRTM3, LSM5, LSMEM2, LTBP1, LTBP4, LTF, LUM, LURAP1L, LVRN, LY6K, LY86, LYPD1, LYPD3, LYVE1, LYZ, M6PR, MAB21L3, MACROH2A1, MAD2L1, MAF, MAGEC2, MAGED4B, MAGI2, MAL, MAN1C1, MAN2C1, MAP1B, MAP1LC3C, MAP7D1, MAP7D3, MAPK10, MAPK15, MAPK4, MAPRE2, MASP1, MB, MBP, MCAM, MCOLN3, MCTP1, MDH2, MDK, ME1, MEDAG, MEIS1, MELK, MEOX1, MEOX2, MEP1A, MEST, MEX3A, MFAP4, MFAP5, MFRP, MGAT4B, MGAT4C, MGAT5B, MGP, MGST1, MGST2, MIA2, MIS18A, MKX, MLEC, MLIP, MLLT11, MLXIPL, MMP14, MMP3, MMP9, MMRN1, MMRN2, MOAP1, MOG, MORN5, MPDZ, MPP1, MREG, MRGPRF, MRGPRX2, MRM2, MROH8, MRPL2, MRPS14, MS4A4E, MS4A7, MS4A8, MSC, MSRB2, MSRB3, MSX1, MT3, MTDH, MTFP1, MTMR12, MTURN, MX1, MXRA7, MYB, MYBL2, MYCL, MYCT1, MYH11, MYH13, MYH9, MYL3, MYL4, MYL6, MYL9, MYLK3, MYO10, MYOC, MYOCD, MYOT, MYOZ1, MYOZ3, MYT1L, N4BP2L1, NAA15, NAA16, NAALAD2, NAMPT, NAP1L2, NAP1L3, NAP1L5, NBL1, NCALD, NCAPG2, NCAPH, NCEH1, NCOA3, NDRG2, NEB, NECAB1, NEGR1, NEK2, NES, NEURL1B, NFASC, NFATC1, NFE2L3, NFIB, NFIC, NFIX, NFKBID, NFKBIE, NGF, NGFR, NIBAN1, NID1, NIPBL, NIPSNAP3A, NISCH, NKAIN1, NKAPL, NKTR, NKX6-1, NLRP1, NME1, NME1-NME2, NME3, NMRK2, NMUR1, NOL3, NOS1, NOTCH4, NOVA1, NOVA2, NPAS4, NPBWR1, NPR1, NPY, NR0B2, NR3C2, NR4A1, NR4A2, NR4A3, NRG1, NRIP2, NRK, NRN1, NRROS, NRXN2, NTN5, NTRK2, NUCB1, NUDT10, NUDT2, NUDT4, NUDT5, NUSAP1, NXF1, NXPH3, NXT2, OAF, OCM, OGN, OLFM2, OLFM4, OLFML1, OMG, OPCML, OR51E2, OSBPL8, OSR1, OSR2, OSTN, OTX1, P2RX1, P2RY14, P2RY8, PA2G4, PAFAH1B3, PAH, PAK1IP1, PAK4, PALM, PALM2AKAP2, PALMD, PAMR1, PARVA, PASK, PBLD, PBX1, PBX3, PCARE, PCBP3, PCDH11X, PCDH19, PCDHA1, PCDHA4, PCGF3, PCLAF, PCP4L1, PCSK2, PCTP, PDCD6, PDE1B, PDE6B, PDE7B, PDGFC, PDGFD, PDIA3, PDIA6, PDK4, PDLIM2, PDLIM3, PDLIM7, PDS5B, PDSS1, PEA15, PEAR1, PEBP1, PEG10, PENK, PER1, PER3, PERP, PFKFB3, PFKP, PGM5, PGRMC1, PHACTR1, PHB1, PHOX2A, PHOX2B, PHYHD1, PHYHIP, PI15, PI16, PID1, PIKFYVE, PIM1, PIP, PIP5K1C, PIRT, PITX1, PKD2, PKIB, PKIG, PKM, PKMYT1, PKNOX2, PLA2G10, PLA2G5, PLA2G6, PLAAT5, PLAC8, PLAC9, PLCXD3, PLD1, PLD5, PLEKHG4B, PLEKHG7, PLG, PLGLB1, PLIN1, PLIN4, PLK1, PLN, PLP1, PLPP5, PLPP7, PLVAP, PLXNA4, PMAIP1, PMP2, PMP22, PNMA3, PNMA8A, PNMA8B, PNPLA7, PODN, POLA1, POLA2, POLR1C, PON3, POP7, POPDC2, POU3F4, POU5F1, PPARG, PPBP, PPEF1, PPIB, PPM1E, PPP1CB, PPP1R12B, PPP1R13L, PPP1R14A, PPP1R16B, PPP1R1A, PPP1R1C, PPP1R3C, PPP4C, PRC1, PRCD, PRDX3, PRELP, PREX2, PRIMA1, PRKAA2, PRKAG2, PRKG1, PRLR, PRMT2, PRNP, PROB1, PRODH, PROK1, PRPH, PRR11, PRR36, PRRG1, PRRT1, PRRT2, PRRT4, PRSS21, PRSS22, PRSS35, PRTN3, PSAP, PSCA, PSMD2, PTCHD1, PTDSS1, PTEN, PTGDR, PTGDS, PTGER1, PTGES3, PTGES3L, PTGIS, PTH1R, PTMA, PTN, PTPRF, PTPRR, PTPRS, PTTG1, PTTG2, PURG, PUS3, PYCARD, PYGM, QPRT, QRFPR, QSOX1, QTMAN, RAB11FIP2, RAB15, RAB1B, RAB27A, RAB2A, RAB38, RAB3B, RAB9B, RAC1, RAD51, RAD54L, RADIL, RAE1, RAET1E, RALBP1, RALGAPA1, RAMP2, RAMP3, RAN, RARRES1, RASA4, RASD1, RASD2, RASGEF1C, RASGRP2, RASIP1, RASL10A, RASL11B, RASL12, RASSF2, RB1, RBFOX3, RBL1, RBM11, RBM15, RBM20, RBM5, RBM6, RBMX, RBMX2, RBP1, RBP7, RCAN2, RCBTB2, RDH11, RDH16, REEP1, REEP2, REEP5, REG1A, RELN, RERG, RERGL, RETSAT, RFLNA, RFTN2, RGL1, RGMA, RGPD1, RGS11, RGS14, RGS21, RGS22, RGS5, RGS6, RGS7BP, RHAG, RHBDL2, RHEX, RHOB, RHOJ, RHOV, RIC3, RICTOR, RNASE1, RNASE3, RNF112, RNF122, RNF125, RNF146, RNF150, ROR1, RORC, RP1, RPL14, RPL15, RPL35, RPL36, RPL39L, RPN1, RPP21, RPRM, RPS15A, RPS17, RPS20, RPS21, RRM2, RRS1, RSPO2, RSPO3, RTL1, RTN1, RTN4, RTP5, RUMY1, RUNDC3B, RUNX1T1, S100A11, S100A16, S100A8, S100B, S100P, S1PR1, S1PR3, SAC3D1, SACK1A, SALL1, SAMD10, SAMD11, SAPCD2, SASH1, SBK1, SCARA3, SCARA5, SCARF1, SCD, SCD5, SCGN, SCN1B, SCN2B, SCN4A, SCN4B, SCN7A, SCNN1B, SCP2, SCRG1, SDC3, SEC63, SEMA3G, SEMA6B, SEMA6D, SEPTIN6, SERP1, SERPINA5, SERPINA6, SERPINB2, SERPINB5, SERPINE2, SERPINF1, SERTM1, SET, SEZ6L, SFMBT1, SFN, SFRP1, SFRP5, SFTPA2, SFXN3, SGCG, SGK2, SH2D7, SH3BGR, SH3GLB2, SHANK2, SHCBP1, SHISA3, SHISA9, SHMT2, SIGLEC8, SKA3, SKAP2, SKP2, SLC10A2, SLC14A1, SLC15A1, SLC16A3, SLC16A5, SLC17A7, SLC18A2, SLC18A3, SLC22A2, SLC22A3, SLC24A2, SLC24A3, SLC25A3, SLC25A34, SLC26A3, SLC26A7, SLC28A2, SLC2A1, SLC2A4, SLC30A8, SLC35F1, SLC39A11, SLC47A1, SLC4A10, SLC52A1, SLC52A2, SLC52A3, SLC6A14, SLC6A2, SLC6A3, SLC7A13, SLC7A2, SLC8A1, SLC9A9, SLCO1C1, SLCO2A1, SLFN13, SLIT3, SLITRK6, SLN, SMAD9, SMARCA2, SMCO3, SMOC2, SMTN, SMTNL2, SMYD1, SNCAIP, SNED1, SNN, SNRPN, SOBP, SOCS2, SOCS3, SOD2, SOD3, SORBS1, SORBS2, SOST, SOX11, SP6, SPARCL1, SPDEF, SPEG, SPINK13, SPINT2, SPMIP5, SPOCK3, SPR, SPRR3, SPRY2, SPTB, SPTSSB, SRCIN1, SRF, SRL, SRPRB, SRPX, SRSF1, SRXN1, SSBP2, SSR1, SSR4, SSRP1, SST, ST14, ST6GAL1, ST6GALNAC6, ST8SIA4, ST8SIA6, STAC, STAG2, STARD8, STAT1, STAT3, STEAP3, STIM1, STOM, STUM, STX12, STX7, SUB1, SUCLG2, SUCNR1, SULT1B1, SULT4A1, SUSD5, SUV39H1, SUZ12, SYNDIG1L, SYNE1, SYNE3, SYNGR2, SYNM, SYPL2, SYT15, SYT4, TACR1, TACR2, TAGLN, TAGLN2, TAL1, TAMALIN, TARS1, TBX3, TBX4, TCEAL1, TCEAL2, TCEAL5, TCEAL6, TCF15, TCF21, TCF23, TCIM, TCN2, TDO2, TDRD10, TDRKH, TECPR2, TENM1, TENM2, TFPI, TFPI2, TGFB1I1, TGFB3, TGFBR3, TGM2, THBS4, THRSP, THY1, TIE1, TIMP4, TINAGL1, TLE5, TLN1, TM4SF1, TM6SF1, TM7SF2, TM9SF3, TMED3, TMED9, TMEM100, TMEM106C, TMEM169, TMEM196, TMEM252, TMEM255A, TMEM273, TMEM33, TMEM35A, TMEM79, TMEM86B, TMEM88, TMEM97, TMF1, TMOD1, TMOD2, TMSB10, TMT1A, TNF, TNFAIP1, TNFRSF19, TNFRSF21, TNFRSF9, TNFSF18, TNN, TNS1, TNS2, TOMM34, TOP1, TOP2A, TP53, TPD52L1, TPI1, TPM2, TPM3, TPM4, TPO, TPPP2, TPPP3, TPSAB1, TRARG1, TREH, TRIB1, TRIB3, TRIM29, TRIM31, TRIM73, TRIP13, TRMU, TRPS1, TRPV3, TSC1, TSFM, TSKU, TSLP, TSPAN18, TSPAN2, TSPAN7, TSPAN8, TSPYL2, TSPYL4, TST, TSTD2, TTC9, TTI2, TTK, TTLL7, TTN, TTR, TTYH1, TUB, TUBA1C, TUFM, TWIST2, TXN, TYMS, UBA7, UBE2C, UBE2D1, UBE2G2, UBE2S, UGDH, UGT1A6, UGT1A8, UGT2A3, UHRF1, UNC5B, UPK3B, USH1G, USP15, USP16, USP18, USP39, USP46, UTP14A, UTS2B, VAMP1, VAMP2, VANGL2, VCAN, VCL, VDAC1, VEGFA, VEGFD, VENTX, VEPH1, VHL, VIP, VIPR1, VIT, VMP1, VPS13B, VPS13C, VSNL1, VTCN1, VTN, VWC2, VWF, WASF3, WDR1, WDR44, WFDC1, WFDC2, WFIKKN2, WLS, WNK3, WNK4, WNT11, WNT2B, WNT4, WNT5A, WNT5B, WNT9B, WSCD1, WSCD2, WT1, XIAP, XKR4, XKR8, XPO6, YPEL5, YTHDF1, YWHAZ, ZAR1, ZBTB16, ZBTB35, ZBTB40, ZBTB47, ZCCHC2, ZCCHC24, ZDHHC15, ZEB1, ZFHX3, ZFP36, ZKSCAN1, ZMAT1, ZMIZ1, ZNF146, ZNF281, ZNF331, ZNF385B, ZNF385D, ZNF423, ZNF441, ZNF442, ZNF471, ZNF580, ZNF582, ZNF676, ZNF684, ZNF728, ZSCAN31, ZWILCH

Column: Table1.xlsx-Supplementary_Table_S5-Unnamed_6
Caption: Click here for additional data file
Genes (1795): A2ML1, AARD, ABCA10, ABCB4, ABCC2, ABCG2, ABHD17C, ABL1, ABRA, ABT1, ACACB, ACBD3, ACBD7, ACP3, ACR, ACSS2, ACTG1, ACTG2, ACTN1, ACTN2, ACTR3C, ADAM11, ADAM19, ADAM32, ADAM33, ADAMDEC1, ADAMTS10, ADAMTS17, ADAMTS4, ADAMTS9, ADAMTSL5, ADCYAP1, ADCYAP1R1, ADD1, ADGB, ADGRA1, ADGRA2, ADGRF5, ADGRL4, ADH1A, ADH1B, ADIPOQ, ADISSP, ADRA1A, ADRA2B, ADRB2, ADRB3, AGO2, AGR2, AHCYL1, AHI1, AHSG, AIF1L, AIG1, AJAP1, AK2, AKAP12, AKAP6, AKR1C3, ALCAM, ALDH1A1, ALDH1A2, ALDH2, ALKAL2, ALLC, ALPG, AMBP, AMMECR1, ANGPT1, ANGPT4, ANGPTL5, ANGPTL7, ANKRD24, ANKRD40, ANKRD53, ANKRD55, ANKS1B, ANLN, ANO2, ANP32E, ANTXR1, ANXA1, ANXA13, ANXA2, ANXA4, ANXA5, AOC3, AP1S1, AP3B2, APCDD1L, APCS, APLNR, APOA1, APOA2, APOB, APOBEC3B, APOLD1, APPBP2, AQP7, AR, ARAF, ARC, ARF4, ARHGAP20, ARHGAP6, ARHGEF15, ARHGEF17, ARHGEF19, ARHGEF26, ARHGEF33, ARHGEF35, ARHGEF39, ARIH2, ARK2C, ARL4D, ARL5C, ARL6IP5, ARPC1B, ART4, ASB14, ASB2, ASB5, ASPA, ASPH, ATCAY, ATG9B, ATOH8, ATP1A2, ATP1B1, ATP1B2, ATP1B3, ATP2B1, ATP5F1B, ATP5F1C, ATP5ME, ATP6V0A1, ATP6V1A, ATP6V1G2, AURKB, AVPR2, AZGP1, B3GALT2, B3GAT1, BAALC, BAAT, BAG1, BAMBI, BANF1, BBOX1, BCAN, BCAP31, BCHE, BCL10, BCL2L2, BCL3, BDH2, BDKRB2, BDNF, BEND3, BEST3, BEX1, BGN, BHLHE41, BHMT2, BID, BIRC5, BMAL2, BMERB1, BMF, BMP5, BMPER, BNIP3, BNIPL, BOC, BPGM, BPI, BRCA1, BRINP2, BRINP3, BRMS1, BST1, BZW2, C10orf62, C10orf71, C11orf21, C14orf180, C16orf89, C19orf18, C1QBP, C1QTNF7, C1QTNF9, C2CD4C, C3orf70, C7, C8orf34, C8orf88, CA1, CA12, CA3, CA4, CABP1, CACNA1G, CACNA1H, CACNA2D1, CACNB4, CADM1, CADM2, CADM3, CALB1, CALCRL, CAMK2G, CAMK2N2, CAMKK2, CAND2, CAP2, CAPG, CAPN11, CAPNS2, CARNS1, CASP14, CASP3, CASQ2, CAV1, CAV2, CAV3, CAVIN1, CBARP, CBFA2T3, CBLN1, CBLN3, CBLN4, CBX3, CBX7, CCDC178, CCDC3, CCDC69, CCK, CCL14, CCL19, CCM2L, CCNA2, CCNB3, CCND1, CCND2, CCNE1, CCNI, CCNJL, CD177, CD1A, CD200R1, CD300LG, CD34, CD36, CD40LG, CD44, CD63, CD81, CD83, CD9, CD93, CDC25A, CDC42EP2, CDCA4, CDCA5, CDH22, CDH23, CDH5, CDH6, CDHR1, CDK1, CDK14, CDK4, CDK5R1, CDKN1C, CDKN2A, CDO1, CDON, CDX1, CDX2, CEACAM5, CEBPG, CELSR1, CELSR3, CENPA, CENPI, CENPM, CENPN, CENPU, CEP55, CEP72, CERS1, CERS2, CERS3, CERS6, CES1, CETP, CFL1, CFL2, CHCHD10, CHD4, CHD5, CHD9, CHEK1, CHP1, CHRDL1, CHRDL2, CHRM2, CHRNA3, CHRNE, CIDEC, CIT, CKMT2, CKS2, CLCN2, CLDN1, CLDN11, CLDN14, CLDN18, CLDN5, CLEC14A, CLEC1A, CLEC4G, CLEC9A, CLGN, CLIC1, CLK1, CLSTN1, CLTA, CLTC, CLU, CMA1, CMPK1, CMTM5, CMTM8, CNGA1, CNIH2, CNN1, CNOT10, CNPY2, CNR1, CNRIP1, CNTFR, CNTN2, CNTNAP3, COA7, COL13A1, COL1A2, COL22A1, COL25A1, COL2A1, COL4A3, COL4A4, COL6A1, COL7A1, COLEC11, COLGALT2, CORO2B, CORO6, COX4I2, COX5A, COX7A2, CPAMD8, CPB1, CPNE1, CPNE7, CPSF4, CRABP1, CRISPLD1, CRISPLD2, CRYAB, CS, CSDC2, CSRP1, CSTA, CTNNB1, CTSA, CTSB, CTSF, CTSL, CTSO, CTSV, CUL2, CXCL1, CXCL11, CXCL12, CXCL3, CXCL5, CYB561, CYB5B, CYBRD1, CYP1B1, CYP24A1, CYP27B1, CYP2C18, CYP2C19, CYP2D6, CYP39A1, CYP4F2, CYP4F3, CYSLTR1, CYTL1, CYYR1, DAAM2, DACH1, DACT2, DACT3, DAD1, DAPK3, DAXX, DBNDD1, DCAF12L2, DCAF7, DCHS1, DCN, DDC, DDO, DDOST, DDR2, DDX17, DDX5, DECR1, DEFB132, DENND2B, DEPTOR, DES, DESI2, DHCR24, DHFR, DHRS13, DHRS9, DIABLO, DIO3, DIPK1B, DIPK2B, DIRAS2, DKK1, DLL1, DLX1, DLX6, DMBT1, DMPK, DMRTA1, DNAJB5, DNAJC12, DNAJC2, DNAJC9, DNASE1L3, DNM1, DNTT, DOK5, DPEP2, DPF3, DPT, DPYSL2, DPYSL3, DQX1, DRGX, DST, DSTN, DTL, DUOX2, DUSP1, DUSP10, DUSP26, DUSP8, DYNLT3, E2F1, E2F7, E2F8, EBF1, EBF2, EBF3, ECM1, ECT2, EDN1, EDN3, EDNRB, EEF1A1, EFCC1, EFHD1, EFNA3, EFNA4, EFNA5, EGFL7, EGR1, EGR2, EGR3, EHBP1L1, EHD2, EID1, EIF2AK1, EIF3B, ELAPOR2, ELAVL2, ELN, EMCN, EMILIN3, EML2, EMP1, EMX2, EN2, ENC1, ENDOU, ENO1, ENO2, ENTPD1, EPAS1, EPB41L2, EPHA4, EPHX1, EPM2A, EPS15, ERBB2, ERBB4, ERF, ERG, ERMN, ERO1A, ERP27, ERP44, ERVFRD-1, ESAM, ETFB, ETS2, EVA1A, EXOSC5, EZH1, EZH2, F10, F2RL3, F7, F8, FABP5, FADD, FAIM2, FAM107A, FAM110D, FAM133A, FAM13B, FAM162B, FAM163A, FAM167B, FAM178B, FAM180A, FAM180B, FAM184A, FAM43A, FAM43B, FAM81A, FAXDC2, FBLN5, FBN1, FBXL22, FBXL7, FBXO40, FBXO46, FBXW10B, FEN1, FGD5, FGF1, FGF10, FGF12, FGF18, FGF20, FGF23, FGF7, FGF9, FGFBP2, FGFR1, FGFR3, FGFRL1, FHL1, FHL2, FJX1, FLNA, FLNC, FMN2, FMO2, FMOD, FNBP1, FOLH1, FOLR2, FOXC1, FOXC2, FOXD3, FOXF1, FOXI2, FOXJ1, FOXM1, FOXQ1, FRRS1L, FTSJ1, FUT8, FXYD1, FYCO1, FZD10, G6PD, GABARAP, GABRA4, GABRB1, GABRG1, GABRR1, GADD45B, GAGE10, GALNT1, GALNT16, GALNT17, GALNT9, GALNTL6, GALR1, GAP43, GARIN1A, GARIN5B, GAS2, GAS7, GCA, GCNT1, GCNT2, GDF10, GDF3, GDNF, GEM, GFRA2, GFRA3, GIMAP1, GIMAP5, GIMAP6, GINS2, GINS4, GIPC3, GJA1, GJA4, GJB2, GLI1, GLP2R, GLYAT, GMFB, GMPS, GNA14, GNAO1, GNAZ, GNG11, GNG2, GNG7, GOLGA7B, GOLT1A, GOLT1B, GOT2, GPA33, GPBAR1, GPC5, GPD2, GPER1, GPIHBP1, GPM6A, GPM6B, GPR146, GPR17, GPR171, GPR20, GPR26, GPR37, GPR4, GPRC5A, GPX3, GRB10, GREM2, GRHL1, GRIA4, GRIK3, GRIK5, GRIN1, GSDMC, GSN, GSTA2, GSTM2, GSTM5, GYPC, GYPE, H1-7, H2AC12, H2AC25, H2AX, H2AZ1, H2BC12, H2BC5, H2BC7, H3C10, H3C14, H3C3, HABP2, HADH, HAND1, HAND2, HAPLN1, HAPLN2, HAS3, HAVCR1, HCAR3, HCRTR1, HDAC1, HDAC2, HDAC4, HDC, HDGF, HEBP1, HELLS, HEPACAM, HES6, HEY2, HEYL, HGF, HHLA2, HIC1, HIF1A, HK2, HLA-B, HLA-C, HLA-DRB1, HLF, HMCN2, HMGA1, HMGB3, HMGCS2, HNRNPA1, HNRNPA3, HNRNPF, HNRNPH1, HNRNPU, HOOK2, HOXA11, HOXA2, HOXA4, HOXB13, HOXB6, HOXB7, HOXB8, HOXD3, HOXD4, HOXD8, HP, HPRT1, HPX, HS6ST3, HSD11B1, HSD17B3, HSDL2, HSP90B1, HSPA12A, HSPA5, HSPB1, HSPB6, HSPB7, HSPB8, HTR4, HYAL1, HYAL4, IARS2, ICA1L, ID3, ID4, IDH1, IFNA2, IFNB1, IGF1, IGF2, IGFBP1, IGFBP3, IGFBP4, IGFL2, IGLON5, IGSF9, IKBKB, IL11RA, IL13, IL17REL, IL18, IL18RAP, IL20RB, IL33, IL34, IL36RN, IL6, IL6ST, ILK, INA, INKA2, INMT, IQGAP3, IQSEC3, IRS1, ITCH, ITGA7, ITGB1BP2, ITGB4, ITIH5, ITPKB, ITSN1, IVD, JAM2, JPH2, JPH4, JPT2, KANK2, KCMF1, KCNA5, KCNB1, KCNH7, KCNIP2, KCNJ13, KCNJ16, KCNJ5, KCNJ6, KCNK1, KCNK17, KCNK3, KCNMA1, KCNMB1, KCNN3, KCNN4, KCNQ4, KCNS2, KCNS3, KCNT2, KCTD12, KDM6B, KDSR, KHK, KIF17, KIF1A, KIF22, KIF23, KIF24, KIF26A, KIFC1, KL, KLF10, KLF15, KLF2, KLF6, KLHL13, KLHL3, KLK1, KLK11, KLK5, KLK6, KLKB1, KLRB1, KNDC1, KNG1, KREMEN2, KRT17, LAMB3, LAMC2, LAMC3, LAMP2, LARP4, LBP, LCN6, LCP1, LDB1, LDB3, LDHA, LDLRAD2, LDOC1, LEFTY1, LEMD1, LEP, LGALS1, LGALS12, LGALS3, LGALS3BP, LGI1, LGI3, LHX2, LHX6, LIF, LILRB5, LIMS2, LINGO1, LIPG, LMBRD1, LMNB1, LMO2, LMO3, LMO4, LMOD1, LOXHD1, LOXL2, LPIN1, LPL, LPP, LRATD1, LRCH2, LRFN5, LRP8, LRRC10B, LRRC15, LRRC17, LRRC19, LRRC38, LRRC4B, LRRC61, LRRN3, LRRN4CL, LRRTM3, LSM5, LSMEM2, LTBP1, LTBP4, LTF, LUM, LURAP1L, LVRN, LY6K, LY86, LYPD1, LYPD3, LYVE1, LYZ, M6PR, MAB21L3, MACROH2A1, MAD2L1, MAF, MAGEC2, MAGI2, MAL, MAN1C1, MAN2C1, MAP1B, MAP1LC3C, MAP7D1, MAP7D3, MAPK10, MAPK15, MAPK4, MAPRE2, MASP1, MB, MBP, MCAM, MCOLN3, MCTP1, MDH2, MDK, ME1, MEDAG, MEIS1, MELK, MEOX1, MEOX2, MEP1A, MEST, MEX3A, MFAP4, MFAP5, MFRP, MGAT4B, MGAT4C, MGAT5B, MGP, MGST1, MGST2, MIA2, MIS18A, MKX, MLEC, MLIP, MLLT11, MLXIPL, MMP14, MMP3, MMP9, MMRN1, MMRN2, MOAP1, MOG, MORN5, MPDZ, MPP1, MREG, MRGPRF, MRGPRX2, MRM2, MROH8, MRPL2, MRPS14, MS4A4E, MS4A7, MS4A8, MSC, MSRB2, MSRB3, MSX1, MT3, MTDH, MTFP1, MTMR12, MTURN, MX1, MXRA7, MYB, MYBL2, MYCL, MYCT1, MYH11, MYH13, MYH9, MYL3, MYL4, MYL6, MYL9, MYLK3, MYO10, MYOC, MYOCD, MYOT, MYOZ1, MYOZ3, MYT1L, N4BP2L1, NAA15, NAA16, NAALAD2, NAMPT, NAP1L2, NAP1L3, NAP1L5, NCALD, NCAPG2, NCAPH, NCEH1, NCOA3, NDRG2, NEB, NECAB1, NEGR1, NEK2, NES, NEURL1B, NFASC, NFATC1, NFE2L3, NFIB, NFIC, NFIX, NFKBID, NFKBIE, NGF, NGFR, NIBAN1, NID1, NIPBL, NIPSNAP3A, NISCH, NKAIN1, NKAPL, NKTR, NKX6-1, NLRP1, NME1, NME1-NME2, NME3, NMRK2, NMUR1, NOL3, NOS1, NOTCH4, NOVA1, NOVA2, NPAS4, NPBWR1, NPR1, NPY, NR0B2, NR3C2, NR4A1, NR4A2, NR4A3, NRG1, NRIP2, NRK, NRN1, NRROS, NRXN2, NTN5, NTRK2, NTRK3, NUCB1, NUDT10, NUDT2, NUDT4, NUDT5, NUSAP1, NXF1, NXPH3, NXT2, OAF, OCM, OGN, OLFM2, OLFM4, OLFML1, OMG, OPCML, OR51E2, OSBPL8, OSR1, OSR2, OSTN, OTX1, P2RX1, P2RY14, P2RY8, PA2G4, PAFAH1B3, PAH, PAK1IP1, PAK4, PALM, PALM2AKAP2, PALMD, PAMR1, PARVA, PASK, PBLD, PBX1, PBX3, PCARE, PCBP3, PCDH11X, PCDH19, PCDHA1, PCDHA4, PCGF3, PCLAF, PCP4L1, PCSK2, PCTP, PDCD6, PDE1B, PDE6B, PDE7B, PDGFC, PDGFD, PDIA3, PDIA6, PDK4, PDLIM2, PDLIM3, PDLIM7, PDS5B, PDSS1, PEA15, PEAR1, PEBP1, PEG10, PENK, PER1, PER3, PERP, PFKFB3, PFKP, PGM5, PGRMC1, PHACTR1, PHB1, PHOX2A, PHOX2B, PHYHD1, PHYHIP, PI15, PI16, PID1, PIKFYVE, PIM1, PIP, PIP5K1C, PIRT, PITX1, PKD2, PKIB, PKIG, PKM, PKMYT1, PKNOX2, PLA2G10, PLA2G5, PLA2G6, PLAAT5, PLAC8, PLAC9, PLCXD3, PLD1, PLD5, PLEKHG4B, PLEKHG7, PLG, PLIN1, PLIN4, PLK1, PLN, PLP1, PLPP5, PLPP7, PLVAP, PLXNA4, PMAIP1, PMP2, PMP22, PNMA3, PNMA8A, PNMA8B, PNPLA7, PODN, POLA1, POLA2, POLR1C, PON3, POP7, POPDC2, POU3F4, POU5F1, PPARG, PPBP, PPEF1, PPIB, PPM1E, PPP1CB, PPP1R12B, PPP1R13L, PPP1R14A, PPP1R16B, PPP1R1A, PPP1R1C, PPP1R3C, PPP4C, PRC1, PRCD, PRDX3, PRELP, PREX2, PRIMA1, PRKAA2, PRKAG2, PRKG1, PRLR, PRMT2, PRNP, PROB1, PROK1, PRPH, PRR11, PRR36, PRRG1, PRRT1, PRRT2, PRRT4, PRSS21, PRSS22, PRSS35, PRTN3, PSAP, PSCA, PSMD2, PTCHD1, PTDSS1, PTEN, PTGDR, PTGDS, PTGER1, PTGES3, PTGES3L, PTGIS, PTH1R, PTMA, PTN, PTPRF, PTPRR, PTPRS, PTTG1, PTTG2, PURG, PUS3, PYCARD, PYGM, QPRT, QRFPR, QSOX1, QTMAN, RAB11FIP2, RAB15, RAB1B, RAB27A, RAB2A, RAB38, RAB3B, RAB9B, RAC1, RAD51, RAD54L, RADIL, RAE1, RAET1E, RALBP1, RALGAPA1, RAMP2, RAMP3, RAN, RARRES1, RASA4, RASD1, RASD2, RASGEF1C, RASGRP2, RASIP1, RASL10A, RASL11B, RASL12, RASSF2, RB1, RBFOX3, RBL1, RBM11, RBM15, RBM20, RBM5, RBM6, RBMX, RBMX2, RBP1, RBP7, RCAN2, RCBTB2, RDH11, RDH16, REEP1, REEP2, REEP5, REG1A, RELN, RERG, RERGL, RETSAT, RFTN2, RGL1, RGMA, RGS11, RGS14, RGS21, RGS22, RGS5, RGS6, RGS7BP, RHAG, RHBDL2, RHEX, RHOB, RHOJ, RHOV, RIC3, RICTOR, RNASE1, RNASE3, RNF112, RNF122, RNF125, RNF146, RNF150, ROR1, RORC, RP1, RPL14, RPL15, RPL35, RPL36, RPL39L, RPN1, RPP21, RPRM, RPS15A, RPS17, RPS20, RPS21, RRM2, RRS1, RSPO2, RSPO3, RTL1, RTN1, RTN4, RTP5, RUMY1, RUNDC3B, RUNX1T1, S100A11, S100A16, S100A8, S100B, S100P, S1PR1, S1PR3, SAC3D1, SACK1A, SALL1, SAMD10, SAMD11, SAPCD2, SASH1, SBK1, SCARA3, SCARA5, SCARF1, SCD, SCD5, SCGN, SCN1B, SCN2B, SCN4A, SCN4B, SCN7A, SCNN1B, SCP2, SCRG1, SDC3, SEC63, SEM1, SEMA3G, SEMA6B, SEMA6D, SEPTIN6, SERP1, SERPINA5, SERPINA6, SERPINB2, SERPINB5, SERPINE2, SERPINF1, SERTM1, SET, SEZ6L, SFMBT1, SFN, SFRP1, SFRP5, SFTPA2, SFXN3, SGCG, SGK2, SH2D7, SH3BGR, SH3GLB2, SHANK2, SHCBP1, SHISA3, SHISA9, SHMT2, SIGLEC8, SKA3, SKAP2, SKP2, SLC10A2, SLC14A1, SLC15A1, SLC16A3, SLC16A5, SLC17A7, SLC18A2, SLC18A3, SLC22A2, SLC22A3, SLC24A2, SLC24A3, SLC25A3, SLC25A34, SLC26A3, SLC26A7, SLC28A2, SLC2A1, SLC2A4, SLC30A8, SLC35F1, SLC39A11, SLC47A1, SLC4A10, SLC52A1, SLC52A2, SLC52A3, SLC68A1, SLC6A14, SLC6A2, SLC6A3, SLC7A13, SLC7A2, SLC8A1, SLC9A9, SLCO1C1, SLCO2A1, SLFN13, SLIT3, SLITRK6, SLN, SMAD9, SMARCA2, SMCO3, SMOC2, SMTN, SMTNL2, SMYD1, SNCAIP, SNED1, SNN, SNRPN, SOBP, SOCS2, SOCS3, SOD2, SOD3, SORBS1, SORBS2, SOST, SOX11, SP6, SPARCL1, SPDEF, SPEG, SPINK13, SPINT2, SPMIP5, SPOCK3, SPR, SPRR3, SPRY2, SPTB, SPTSSB, SRCIN1, SRF, SRL, SRPRB, SRPX, SRSF1, SRXN1, SSBP2, SSR1, SSR4, SSRP1, SST, ST14, ST6GAL1, ST6GALNAC6, ST8SIA4, ST8SIA6, STAC, STAG2, STARD8, STAT1, STAT3, STEAP3, STIM1, STOM, STUM, STX12, STX7, STYXL1, SUB1, SUCLG2, SUCNR1, SULT1B1, SULT4A1, SUSD5, SUV39H1, SUZ12, SYNDIG1L, SYNE1, SYNE3, SYNGR2, SYNM, SYPL2, SYT15, SYT4, TACR1, TACR2, TAGLN, TAGLN2, TAL1, TAMALIN, TARS1, TBX3, TBX4, TCEAL1, TCEAL2, TCEAL5, TCEAL6, TCF15, TCF21, TCF23, TCIM, TCN2, TDO2, TDRD10, TDRKH, TECPR2, TENM1, TENM2, TFPI, TFPI2, TGFB1I1, TGFB3, TGFBR3, TGM2, THBS4, THRSP, THY1, TIE1, TIMP4, TINAGL1, TLE5, TLN1, TM4SF1, TM6SF1, TM7SF2, TM9SF3, TMED3, TMED9, TMEM100, TMEM106C, TMEM169, TMEM196, TMEM252, TMEM255A, TMEM273, TMEM33, TMEM35A, TMEM79, TMEM86B, TMEM88, TMEM97, TMF1, TMOD1, TMOD2, TMT1A, TNF, TNFAIP1, TNFRSF19, TNFRSF21, TNFRSF9, TNFSF18, TNN, TNS1, TNS2, TOMM34, TOP1, TOP2A, TP53, TPD52L1, TPI1, TPM2, TPM3, TPM4, TPO, TPPP2, TPPP3, TRARG1, TREH, TRIB1, TRIB3, TRIM29, TRIM31, TRIP13, TRMU, TRPS1, TRPV3, TSC1, TSFM, TSKU, TSLP, TSPAN18, TSPAN2, TSPAN7, TSPAN8, TSPYL2, TSPYL4, TST, TSTD2, TTC9, TTI2, TTK, TTLL7, TTN, TTR, TTYH1, TUB, TUBA1C, TUBB2A, TUFM, TWIST2, TXN, TYMS, UBA7, UBE2C, UBE2D1, UBE2G2, UBE2S, UGDH, UGT1A6, UGT2A3, UHRF1, UNC5B, UPK3B, USH1G, USP15, USP16, USP18, USP39, USP46, UTP14A, UTS2B, VAMP1, VAMP2, VANGL2, VCAN, VCL, VDAC1, VEGFA, VEGFD, VENTX, VEPH1, VHL, VIP, VIPR1, VIT, VMP1, VPS13B, VPS13C, VSNL1, VTCN1, VTN, VWC2, VWF, WASF3, WDR1, WDR44, WFDC1, WFDC2, WFIKKN2, WLS, WNK3, WNK4, WNT11, WNT2B, WNT4, WNT5A, WNT5B, WNT9B, WSCD1, WSCD2, WT1, XIAP, XKR4, XKR8, XPO6, YPEL5, YTHDF1, YWHAZ, ZAR1, ZBTB16, ZBTB35, ZBTB40, ZBTB47, ZCCHC2, ZCCHC24, ZDHHC15, ZEB1, ZFHX3, ZFP36, ZKSCAN1, ZMAT1, ZMIZ1, ZNF146, ZNF281, ZNF331, ZNF385B, ZNF385D, ZNF423, ZNF441, ZNF442, ZNF471, ZNF580, ZNF582, ZNF676, ZNF684, ZNF728, ZSCAN31, ZWILCH

Column: Table1.xlsx-Supplementary_Table_S6-Supplementary_Table_S6_List_of_183_miRNA_targets
Caption: Click here for additional data file
Genes (181): ACBD3, AGO2, AKAP6, ANLN, ANXA2, AR, ARAF, ARC, ARF4, ARPC1B, ATP2B1, AURKB, BAMBI, BDNF, BRCA1, CA12, CADM1, CAPG, CASP3, CCNA2, CCND1, CCND2, CCNE1, CD44, CD83, CDC25A, CDCA4, CDCA5, CDKN2A, CDX2, CEBPG, CEP72, CERS2, CERS6, CFL2, CHEK1, CLDN18, COL13A1, CS, CTNNB1, DAD1, DHFR, DMBT1, DTL, E2F1, EFNA3, ERBB2, ERBB4, ERF, EZH2, FAM13B, FAM81A, FEN1, FGFR3, FGFRL1, FYCO1, G6PD, GALNT1, GCA, GJA1, GLI1, GMFB, GNAO1, GPD2, GPR37, HDAC2, HK2, HMGA1, HOXA11, HOXB7, HOXD8, HSDL2, HSP90B1, IDH1, IFNB1, IGFBP3, IKBKB, IL36RN, IQGAP3, ITCH, KCNJ16, KCNN4, KIF22, KIF23, KLF15, KLK1, LAMB3, LAMC2, LAMP2, LARP4, LBP, LMNB1, LOC102724023, LOXL2, LTF, MAD2L1, MDH2, MEP1A, MGST1, MMP14, MMP3, MMP9, MTDH, MTMR12, MYB, MYBL2, MYH9, MYO10, NAA15, NCEH1, NCOA3, NR4A1, NR4A2, NUCB1, OSBPL8, PA2G4, PBLD, PCTP, PERP, PGRMC1, PHB1, PKM, PKMYT1, PLK1, PMAIP1, POLA1, POLA2, PPARG, PPIB, PRC1, PRSS21, PTEN, PTMA, PTPRF, RAB1B, RAB27A, RAC1, RAD54L, RB1, RHOB, SAC3D1, SERP1, SERPINB5, SET, SKAP2, SLC16A3, SPDEF, SPTB, SRPRB, SRXN1, ST14, STAT1, STAT3, SUZ12, SYNE1, SYT4, TAGLN, TAGLN2, TENM2, TMED3, TMSB10, TNF, TOMM34, TOP2A, TP53, TPI1, TPM3, TPM4, TPPP3, TRPS1, TSPAN8, TYMS, UBE2S, UGDH, UHRF1, USP46, VEGFA, VSNL1, WNT5A, XPO6, ZEB1
